Paper: PMC6437045 (part 1 of 4)
Source: Rummagene, which extracts columns of genes from supplementary tables. Genes are given as human symbols even where the study used another organism, and not in the table's order.

Column: Table_7.XLSX-Sheet1-Unnamed_1
Caption: expressed in the largest number of cells, RETN and TJP1 (for gene names, see **Supplementary Table S1**)  Click here for additional data file
Genes (122): USP18 CYTIP CD80 MAD2L1 CGAS POLD2 EGFR MCM3 HOPX SOCS1 HLA-DMB JAK1 BIRC5 HSPA1A JUNB MPO IFIT3 IFIT1 BTG3 IRF3 GPR157 CCNDBP1 CANX IRF2 HSP90AB1 S100A12 ITGAV ISG20 HSP90B1 PLK1 BSG PRTN3 DUSP4 ARF6 SAMHD1 SDF2L1 IFITM3 RPA3 TRAFD1 HLA-DMA STAT1 ID2 CALR HLA-DOA SMC4 PRSS57 TBK1 CD74 MX1 RETN POLDIP2 TCP1 HSPA5 CCND3 HSP90AA1 MCM7 IFIT2 OPTN PTTG1 ITGB3 RB1 STIP1 CCNA2 CD52 SEPTIN9 B2M OAS2 ITGA2 OAS1 PDGFRA PDIA6 MKI67 CDKN1A CTSG CDK1 CDC20 CCNB1 ERP29 NDN RUNX3 TOP2A RAB11A FOS HMGB1 IKZF1 CD68 CD207 FCER1A BTG1 AZU1 DNAJB6 IFITM1 FEN1 PPIB S100A9 APLP2 AURKB ISG15 MX2 ZWINT CD14 IFITM2 SMC2 IRF4 HERC5 OASL CENPF IFI16 JUN TJP1 DNAJB11 SPI1 RNASE2 ELANE HSPA1B S100A8 IRF7 BATF3 OAS3 RPAIN PCNA HLA-DOB

Column: Table_5.XLSX-Gene_Markers-Supplementary_Dataset_5_Cellular_genes_differentially_expressed_in_each_of_the_eight_groups_generated_by_Monocle_as_depicted_in_Figure_4
Caption: and activated neutrophils clusters in Figure 3C, respectively (Supplementary Figure S4 and Supplementary Dataset **S5**)  Click here for additional data file
Genes (1367): YPEL5 S100A6 UQCRB MTCH2 CYSTM1 RPL28 TXN TIMM13 CENPW UBE2J2 PSMB8 C6orf62 PCBP1 HCLS1 FABP5 DRAP1 PTMS GET3 KIF22 NDUFB7 BLVRB RPLP0 PRMT1 CD83 SNRPG CDCA7 EBP CXCL16 RPL36A RPS13 SF3B5 CNN3 MXD4 SLC25A4 VASP TECR SPP1 TTC1 AUP1 RPS25 CHAF1A CD14 TMEM205 IL32 HBG2 MMP9 ANPEP TMED9 ILF2 SNRNP25 TIMM10 ATF5 KLF6 MZT1 HLA-DQA1 CDC42SE1 ISCU SUMO3 APOC1 SSRP1 COX7A2L RPS3 TPT1 PAICS TSR3 BRK1 FTL CAMK1 CCNA2 TRIR HNRNPU NRP2 TSPAN13 NANS EIF1 NABP2 ARID5A IFI30 RPL21 CD82 ENO1 PTPRC CD80 RP9 OCIAD1 FERMT3 USP1 MSRB1 HLA-A MRPL14 CFL1 H2BC12 RPS29 CCT5 CLEC5A MCM7 TMEM248 COX16 BST2 TMEM176A GRB2 LDHB AZU1 SRSF7 POLE4 GNAI2 SLC25A6 SUCLG1 LMNA DUT RNASEH2C FARSA SLC25A39 RPL10 ETFB MIEN1 PTMA FUCA1 RPL23A STK4 DNMT1 TMBIM6 ZFAND5 TPI1 MRPL40 MKKS HSBP1 TCEAL4 SOD1 NASP TCEAL3 ARPC1A LSM4 OAS1 EIF1B EVL MX2 IFI35 EVI2B CDKN3 SEPTIN11 SH3BGRL3 COMMD2 ZFP36L1 EIF2AK2 H2AZ2 CCDC167 NINJ1 ISG15 MAGEF1 LMAN2 IGSF6 EIF4A2 ATP5F1E LRRFIP1 PDLIM4 EIF3I MRPL12 ARF3 RAN COXFA4L3 MGLL GOLGA7 EMC6 FDFT1 CRELD2 SCOC MRPS18C CLPP RPL32 THRAP3 S100A12 RPL4 BEX3 LAP3 RRM2 STMN1 TNIP1 MT2A PITHD1 PCBD1 ABRACL HLA-DMA COA4 RPL10A SELENOT GPAT3 NFKB1 RPL34 TACC1 NAGK BBLN TSTD1 COX4I1 RNF126 ARRB2 COL6A1 SPI1 SUMO2 DESI1 MLEC ZCCHC17 RNASET2 MGAT1 TMEM147 CARD16 BID RPS6 MRPL52 GADD45B ATP6V1G1 TYROBP MRPL41 NFKBIA SLC7A11 TPM4 ZWINT RNPS1 TRAPPC4 CORO1A MZT2B SPN MPC2 MYL4 BTG1 CCL13 CDKN1A ATP5MC3 RAB7A ANP32B PABPC1 CAST CNDP2 REXO2 MTDH MARCKSL1 TSN STRAP FCER1G MPC1 SMARCC1 RPL26L1 PRPF31 SERPINB9 HBD UQCRFS1 NME4 VCP CENPH PIN1 CD59 TSC22D1 CCDC106 ATP5MC1 ZCRB1 SNRPD1 C19orf53 VPS35 ERLEC1 GFUS PFDN5 SOX4 CSTA RAB10 SAMHD1 NDUFS7 CCL22 MICOS13 CAPZB OAZ1 NAA10 NUBP2 TCP1 HBA1 TUBA1B NUSAP1 SMCO4 SSNA1 HMGN3 GLRX5 RPL38 TUBB6 FBXO6 PSMC3 ATP5F1A ATP5PF SYNGR2 LRPAP1 DAB2 SNRPE ERGIC2 NENF HLA-DPB1 GPX1 GRSF1 ANAPC13 SNX8 TBCB TBC1D4 SLC27A3 HNRNPD CDT1 RPS21 CD58 HLA-DPA1 RBX1 RBBP7 NRP1 EIF4A1 GSTM3 ITGAE ATG101 IL1B UBE2V2 SLBP RAD51AP1 PNRC1 GABARAPL2 EEF1D CAPZA1 TESC NICOL1 ACP5 ANP32A TAPBP PLA2G7 LGALS9 SQOR PRDX2 GSTO1 RGS19 RPS2 PFN1 EIF4EBP1 H4C3 SNRPD2 BLOC1S1 ABHD12 RALBP1 PIH1D1 CNIH4 HAGH RPS20 GLTP TCEA1 NDUFC1 MRPL20 PGD FKBP1A CHPT1 SERF2 PDXK SCAND1 CALR NQO1 PLEKHO1 ACO2 SUDS3 XAF1 RPL3 PPM1K GLIPR1 TMEM176B PSAP SLC38A1 GIPC1 MYCBP2 RAB8A MLF1 SVIP PPA1 MYDGF FAM3C ARPC4 GPSM3 MESD SCAF11 CYTIP NOP53 MSN PLSCR1 SWI5 ARL16 YBX3 NMI LSM6 IFITM2 AP3D1 GPR137B RPS10 ATP6V0D1 ADRM1 FDPS NCF4 VSIR BAZ1A RANBP1 RPLP1 SUPT16H M6PR PCNA EBI3 MSMO1 PLAUR HMGN1 LSP1 IDI1 CDIPT RPL8 RPS19BP1 ATP5F1D CHCHD10 SAE1 MALSU1 RABAC1 TOMM22 ANXA5 H2AZ1 USP18 SRP14 PHACTR2 PHB1 GDI2 GAPDH EMP3 CCNDBP1 PDAP1 PRELID1 NDUFA9 CXCL10 ITM2C MRPS15 CHLSN TNFSF13B ELOB SELENOW CCDC28B PSMA1 RWDD4 CYP1B1 ANAPC5 LILRB4 HLA-DRB5 ACTR10 PPP4C GPR183 TALDO1 B2M BRI3 SMC2 TERF2IP RAC1 H1-0 REXO4 RGS1 NDUFA8 FUOM GLOD4 FCER1A P4HB UQCR10 POLR3GL CD68 ATP5MJ COA8 PTP4A3 SHARPIN RPS4X UXT PSMC5 ITGB1BP1 S100B IFI27L2 COPS9 CLEC4A RASSF4 RPL23 IER3IP1 HNRNPAB CLTB SYNGR1 SF3B6 PNN NDUFB1 SMS AURKAIP1 TRAF1 UQCRQ IMP3 ARL4C HELLS RPA2 RAB5C SNX3 LPXN IRF7 MRPL21 ANXA11 TMEM138 IFT22 UBE2L6 HEXB SDF2L1 EFHD2 ECH1 SRSF2 MED10 NAA38 SP110 MYL12A AP1S2 SRSF9 CHCHD2 LAMTOR1 USP16 HNRNPA1 RPL7 ATOX1 CAMTA1 MYL6 SLC31A2 PSMB7 SRSF3 NDUFV3 P2RY6 SNRPA1 SNRPF HLA-E SRGN TNFAIP8 CTSS HLA-DQA2 FAAP20 KPNB1 CYRIB NME1 SELENOS MRPL34 CCNG1 RPL35 RPS7 STAT1 TMED2 MARCHF1 ANXA1 CLN8 LST1 DKC1 TOMM40 FAH MCM3 RSAD2 RPL36 MEAF6 TMSB4X TCIRG1 ERP29 GYPB PSIP1 IFIT1 SRSF4 CDC123 NCF2 SLIRP DUSP6 RPL11 VDAC3 GSN TUFM LSM7 NOPCHAP1 ZDHHC12 LMAN1 TMPO PPIE SAMSN1 RPL9 SLC25A5 RPS3A TRAPPC3 SEC61B SAMD9L ATP5MC2 KIF5B UBE2I GLRX PRRC2C LIMS1 CAVIN1 NACA LYN PSME3IP1 RPL39 YTHDF2 ISG20 NAAA ITPA RPS12 RELB SLC40A1 PTPRE COX7B CTSH POP5 IFI44 JTB DPY30 RACK1 WARS1 RPL22 RNASE2 RPS23 ADAM19 CWC15 RPS27L HSP90B1 LIPA IFI6 NCCRP1 MRPS11 ANKRD28 CBR1 SEPTIN9 DCUN1D5 CENPM ARPC3 SFPQ NAP1L4 TGFBI CCL2 OST4 PABPN1 TMBIM4 CAMLG DYNLL1 MAD2L1 NME6 PAK1 VOPP1 CD1C RPL29 SMC4 TMEM179B C1orf122 PSTPIP2 RPS28 BRMS1 TRADD FEN1 BASP1 CORO1B DDRGK1 POLDIP2 CHCHD7 FUNDC1 RER1 RPS24 ELANE PARP9 UQCR11 RPL27A ERH OAS2 ARPC5L NUCLEOLIN HLA-DRB1 UBA52 NDUFAB1 PKM SLAMF8 SIVA1 SMC1A GSTP1 COPS8 MTX1 EMC4 TMEM165 DSTN MEA1 ACTR3 IFI27 RPL24 EIF3E ACTR2 POP7 RBCK1 OAS3 GYPC QSOX1 SQLE BLOC1S4 IFIH1 BIRC3 LAMP3 LAMP1 RPL14 GADD45GIP1 DCXR SKP1 MZT2A MRPL36 SLC35B1 POLR2J HIGD1A ARL6IP5 CERS6 PRMT2 PLAC8 DAPP1 CXCL8 PTPN6 RBPJ PPP1R15A ARL6IP4 ACOT4 TMEM14C CLSPN COX6C CHMP5 CD74 CRIP1 ATP5ME CENPF LCP1 ANXA6 HSPE1 IMPA2 MRPS34 FAHD1 TMEM256 INSIG1 TMEM123 GUK1 RPS11 POGLUT1 PPCS RPL13 RPL18A MRPL33 RPL35A RPL18 JAK1 CST3 RPL27 RPL15 UBXN1 PPM1G CISD2 HBB POLR2K MAF1 NMRAL1 CLIC1 CSTB DDX5 GMNN ATP6V1B2 HM13 CCND3 SIAH2 LAPTM4A COMMD1 U2AF1 TSLIG1 MS4A6A CD53 RPL26 DNAJC30 CYB5A TMA7 HERC5 CD40 AURKB PNISR KDELR2 RPS14 CD52 COX5A CTSD BECN1 PARK7 PPP1R18 NUDT1 KTN1 ACTG1 CSRP2 C1QB OCIAD2 MPV17L2 UBE2L3 GPR160 FTH1 HCK APEX1 COMMD3 CTSL PSMA7 CKLF HNRNPA0 YWHAQ NDUFA5 PTGES3 LEPROTL1 UBE2T TCEAL8 RTF2 NR4A3 PEA15 PRXL2A RTF1 SPATS2L CXCL11 TRIP10 ERICH1 APLP2 ATP6AP1 TRAFD1 CCR1 PKIB HNRNPA2B1 CALHM6 ARPC2 ANAPC16 COX17 NDUFAF3 ASAH1 PPDPF POLR2I NPW NDUFV2 HMGA1 DDX39A LSM1 COMMD8 CSF2RB SPINT2 SHKBP1 TUBB4B GMPR LGALS2 TFDP1 PSMC2 TRMT112 KRCC1 CD9 SPPL2A SEC11C S100A10 S100A4 MRPS12 TMEM258 CAP1 RGS10 PSMD3 RB1 PRDX1 RAB11B CKS2 EIF5 TNIP2 DDX1 UBC SOCS2 TAGLN2 ALDH2 TBCA PHLDA2 FPR3 FCGRT PLD3 RFTN1 CNPY2 JAML PSMD11 DBI NDUFB8 ANTKMT WDR1 TUBB ZFP36L2 DCTN3 SERBP1 RPL37 SRSF5 CCT6A ATP6V0E1 NKG7 PSMB5 ORC6 RAB31 ICAM1 RPS27A DCTPP1 RPS19 SAT1 ATP1B3 RNF213 IFNGR2 ARF4 TREML1 SSB DCTN2 RPN2 LY96 BEX4 COTL1 MPO TAX1BP3 CD48 PEPD H1-10 SINHCAF PA2G4 RNF130 CD86 RNF5 MPP1 QDPR TCEA2 AK8 TPM3 DDX24 RTRAF YTHDC1 NT5C3A LDHA RPS5 GBP1 TCHH G6PD CHCHD3 PSMD7 ITGB7 CSF2RA STUB1 UQCRC1 PHF19 RETN QPCT MTX2 TAF7 CCL17 MGST1 TNFAIP2 MX1 CIB1 SHFL MKI67 SET S100A9 TFPT LYZ YWHAH TVP23A RAB9A ZNF593 SCARB2 DOK2 MYO1G BABAM1 NUB1 IFT43 RPL6 MRPS25 RPS27 MORF4L1 TRAPPC1 LACTB MGST2 ACTB METAP2 NUCKS1 CIRBP HAX1 CD1E SLTM CIAO2B POLR2C MLF2 NDUFS2 TYMP HMGN2 RHOG RAB32 FAU FUS ID2 POLR2L PYCARD NUCB2 PDCD5 POLR2F ANP32E RRP7A RPS16 COPRS GRN LAMTOR5 ARLN ITGB2 SNN RWDD1 NDUFB6 S100A8 HMGB1 RPLP2 BSG MRPL28 DYNLT1 TAP1 MRPL57 HSPD1 RPS26 EPSTI1 RAMP1 EEF1A1 LAD1 LGALS3BP CITED2 DBNL UBE2C CTSB ALDOA GINS2 C1QBP BTG3 CDC20 BAD NCF1 FSCN1 IL1RN GTF3C6 GRINA LY6E FLNA PDLIM7 PTTG1 RAD23A UBXN4 SRM N4BP2L1 TMEM219 YWHAB PPID NUDT14 MAP1LC3A DDX18 TIFAB HLA-DRA BRD7 MACROH2A1 NAP1L1 PSMB10 LEPROT CD70 TMCO1 AHCY DHFR SRRM2 SNRPB MIF RPL13A RNH1 GPR157 DNAJB6 POMP CFLAR FKBP2 MRPL27 SERPINB1 HMGB2 STOML2 PDRG1 S100A11 XRCC5 AP1S1 MNDA MRPL43 RHOB DNASE1L3 TNFSF10 CEP15 RPAIN MRPS33 MDH1 VIM CD63 RPS15 DPYSL2 NUDC HSPB1 DTD1 CAPG EID1 UNC93B1 SRI CFP CLTA LAMTOR2 PAPOLA DNAJC9 CTSG TMSB10 TK1 RPS18 ARHGDIB ISOC1 DTYMK CTSC HLA-DMB LSM10 CALM1 FAM241B CYBC1 CCDC50 ATAD2 RPL19 NDUFS6 SUB1 ADK OSTF1 UBE2F SNX17 GNB2 RPL12 CNRIP1 MVD ANXA2 MRPS7 TMEM160 RPL41 VBP1 CBX1 SDHB N4BP2L2 LAPTM5 TFG ARHGDIA NECTIN2 PLAAT3 ARPC5 CARD19 ABI3 CDK2AP2 RPS8 PSME2 USE1 PRR13 RPA3 TMEM59 SSBP1 NDUFA11 MORF4L2 PSMB9 SNF8 SMARCB1 C1QC GLUL SERPING1 HBA2 RPL5 PPP1CA CST7 SRPRA NUDT5 MAP1LC3B NDUFA2 AP2S1 BCL2A1 OASL ECHS1 GPX4 IDH2 RPL31 JAGN1 AIF1 LMNB1 IFITM1 CYC1 RHOC MRPL15 RHOF SPCS1 NAA20 RNASE6 ALOX5AP UROS RPSA MRFAP1 RAB5IF TOMM5 PEBP1 FKBP8 PRTN3 KRT10 PGP ITM2B HLA-B IFIT3 KXD1 CMPK2 IFITM3 PPP1R2 AHSP HLA-C TLN1 TIMCC FIBP CLDND1 RFXANK ERG28 IER3 EEF2 GTF2A2 CMTM6 CTSZ PRSS57 SEM1 UBE2S LTB LYL1 SFT2D1 SNRPD3 PDCD6 PRPF40A ETV3 PDE4DIP GM2A ADI1 PPT1 FGL2 RAB1A H3-3A RPL30 PPIA AP2M1 NDUFS8 IDO1 ABCF1 NAPA PPIH BIRC5 IL4I1 RPL7A TOMM7 C12orf75 ATP5IF1 PSMA4 LGALS1 IMPDH2 IFI16 LSM5 HLA-DQB1 RRBP1 TUSC2 UQCRH C1QA CALM2 VAMP8 FBXO25 POLD4 ARHGAP18 MAGED2 ASAP1 ISCA1 RPL37A SELENOM REL CELF2 PIM3 SLAMF7 JPT1 RUNX3 CASP1 GNG5 PCLAF COL6A2 EREG CFD FAM177A1 DDX21 TOMM34 TIMP1 LITAF FBXW5 TOP2A TFEC CKS1B CHCHD1 WDR83OS NPM1 RILP UQCC2 UBB ADAR RPS9 EEF1B2 BTF3 BCKDK CWC27 IL7R SQSTM1 ZYX EHD4 SLX9 ATP6V0B TUBA1A CYBA ARL2BP GLIPR2 TRABD IRF2BP2 TCEAL9 ARPC1B HNRNPF CTSA UBL5 LGALS3 FNBP1 MAP3K13 VPS29 CCR7 YIPF5 BCAP31 RPS15A SURF2 GTF2H5 CARHSP1 IRF4 POLR2E UBAC1 SLC16A3 DEK TAF11 COMT TYMS ATP6V1F COX7C MOB1A LPAR6 TEX30 PARP1 SUMO1 DGCR6L CDK4 CD47 SCAMP2 IFI44L TIMM22 CLEC10A PSMA5 EDF1 UBE2E2 TADA3 OAZ2 COA3 EZR EIF5B ISOC2 UBE2N NHP2 FBL RAB13 CLEC7A NDN RPL22L1 MRPL51

Column: Table_5.XLSX-Gene_Markers-Unnamed_1
Caption: and activated neutrophils clusters in Figure 3C, respectively (Supplementary Figure S4 and Supplementary Dataset **S5**)  Click here for additional data file
Genes (1379): ATP6V0B ERH COX7C AP1S2 ANAPC16 EMP3 RTF2 RAB11B TCEAL8 ITGB2 FERMT3 SRI MMP9 SQOR ZDHHC12 GSTO1 MSRB1 TIMM13 CDK2AP2 IGSF6 CALM1 TAF11 HLA-DRB1 ISOC2 ATP5MJ DNAJB6 DCTN3 HBA1 B2M UROS GMNN CD68 GBP1 IDO1 TMEM138 CTSZ CCDC50 RPL8 RPL7A HBB CAPG CAP1 RPL5 PPP1R18 CFLAR SLC35B1 SAMHD1 EID1 MRPL28 GTF2A2 ATP5ME ANXA5 CLN8 ATOX1 ACTR3 ARL6IP4 TPI1 PSIP1 OAS1 GADD45GIP1 SLC31A2 EEF2 MORF4L2 UBXN4 UXT CD14 DOK2 IL7R NRP2 CXCL11 TPT1 S100A6 YWHAH LMAN2 ATP1B3 SNRPD1 SVIP TOMM34 TSPAN13 RPS9 UBE2T RFTN1 ANPEP FUOM UQCR10 TMED9 STUB1 POGLUT1 RPS28 FDFT1 MTCH2 GLTP SCOC SRP14 HCK TIMP1 RAB32 OCIAD1 NENF DHFR LYL1 SLC27A3 SF3B6 TCEAL3 SQLE LSP1 RPL10A RPS6 CDK4 SLAMF8 RPS20 NR4A3 C1orf122 PABPC1 S100A9 HCLS1 VASP ACO2 GIPC1 MRPS34 RAB1A RPS3A NDUFV2 HBD SOX4 PGD ATP6V0E1 MNDA POLR2L ETFB POLDIP2 TCHH RTF1 STMN1 MT-ND1 GPR157 MT-CO2 SOD1 TCEA1 SAMSN1 PARK7 RPS26 RP9 EFHD2 IRF7 RAB13 IL1RN NAGK COMT SPATS2L ARPC5L FAU NAPA ANTKMT NAA38 NME4 RHOG PDRG1 FKBP8 RPS27A TSLIG1 ARLN NME6 RFXANK TOMM22 PSMB9 SELENOM N4BP2L2 IFI6 CIAO2B RAB5IF TMA7 CCNA2 PSMA4 CST3 C1QBP SELENOT SMARCC1 C1QB RPL38 MRPL20 SNX17 TIMM10 GUK1 SRSF7 CD47 COMMD2 ISCA1 PCNA NAA20 RAC1 CENPW TMED2 SMC1A MRPL36 ACTB NCF4 CLEC5A FAM241B RNF5 ERGIC2 CD83 EIF3E UBE2N SUMO3 PPCS TRAPPC3 METAP2 LAMP1 SPINT2 RNASEH2C DDX39A PYCARD FTH1 APEX1 EIF3I COMMD1 CYC1 NDUFA2 TMEM248 MT2A P4HB COX7A2L SNN POMP BTF3 RER1 MLEC MIEN1 PTTG1 ZWINT MGLL TSN ZNHIT3 KIF5B COA8 KTN1 SLTM TFPT RWDD4 CD52 FBXO6 GM2A NDUFB7 HELLS MPC2 HLA-C PARP9 IER3 ETV3 UQCRFS1 SNF8 TMSB10 SUMO2 GSTM3 BAD GLOD4 SRGN CYP1B1 SERBP1 PDE4DIP P2RY6 NDUFC1 SSBP1 STRAP DDX24 EBP ITM2C CCNDBP1 COA4 SURF2 YWHAB HSPB1 ACTR2 TAF7 SYNGR2 LPXN CASP1 KDELR2 PSMD7 IFITM3 PNRC1 LST1 BRK1 UBE2F ATP5F1E NAP1L1 RPL24 TFG NDUFB1 RPL29 TOMM5 CKLF UBC MRPS33 REXO2 HMGN3 RPL18 RNASE6 ELOB NICOL1 EEF1A1 IL1B TOP2A IMPA2 TRAPPC4 CENPF PRMT2 PDAP1 CFP CD1C TCEAL9 HERC5 TMEM256 CYBA MRPS7 COMMD8 RGS1 DCTPP1 UQCC2 CWC15 ANP32B RAN CHCHD2 RPSA HMGA1 SH3BGRL3 RNASE2 SPP1 CHCHD1 PRXL2A CNN3 MYL12A CYTIP TMEM147 CCDC167 RPL36 PPP1CA SHARPIN HLA-DMA MAP3K13 NDUFS6 SERF2 CLEC4A SERPINB1 MRPL41 PLAC8 HIGD1A RPS11 NINJ1 MRPL21 LMNB1 RPL15 RBPJ UBL5 PFDN5 LAMTOR2 AP2M1 FUNDC1 RPS19BP1 ATP6V1B2 LY96 OAZ2 CITED2 C6orf62 CMTM6 AIF1 PRRC2C MZT1 H1-10 DNASE1L3 BAZ1A SFT2D1 ADAM19 COL6A2 IER3IP1 LAPTM4A TCIRG1 CYBC1 RPS24 MRPL51 H2AZ2 TIMM22 AUP1 TNFAIP2 RPL27A DRAP1 ATP6V1F KIF22 PSMC2 PCLAF PTPRC CNDP2 PLAUR ATG101 AP3D1 EIF1 FGL2 MPP1 JPT1 RHOB VCP CLTA HNRNPA0 RPL37 RPL22 TCEAL4 RPL23 TSC22D1 ANP32E U2AF1 HLA-DRA CHAF1A NDUFB8 TERF2IP USP1 RPL30 LMAN1 PIH1D1 ATP5F1D NANS RPS21 MYL4 BECN1 NDUFAF3 ZYX EVL ASAP1 S100A8 TRAPPC1 RAB7A TUBB6 MTDH GPR183 MGST2 POLR2F LYN NHP2 POP7 MZT2B MRPS12 TPM3 ATP6V1G1 PLD3 IFT43 RPS27 MPO LSM5 PSMC3 SHKBP1 CTSG USP16 SNRPD2 PSME2 SAMD9L ARID5A ARL6IP5 EPSTI1 SYNGR1 CCR7 RPS23 RAB9A GRB2 MRPL12 GSTP1 NUDT1 CD48 DNAJC9 NDUFB6 CISD2 CARD16 DAB2 UBA52 LY6E CCT6A SIVA1 RPS13 ANAPC13 GPSM3 PKM IFI30 DBI TNFSF10 TEX30 PDLIM4 RBCK1 APOC1 SDF2L1 ATP5F1A RPS5 PPIE ANXA2 CLSPN JTB RPL9 HSBP1 CXCL10 CSF2RA MRPS15 LACTB SRSF3 PPA1 TECR RNF126 ZFP36L1 PSMD11 UNC93B1 CXCL8 GOLGA7 LILRB4 ALDH2 REXO4 PPP4C S100A12 PA2G4 PLEKHO1 CD1E POLE4 PRPF40A COMMD3 QSOX1 CFD LAP3 MED10 TUBB KRT10 CCDC106 FCGRT EIF5 TMEM176B UBE2V2 PRELID1 CTSB SMCO4 CORO1B POLD4 PTPN6 RPS2 MRPL40 HM13 FUS MS4A6A ANXA6 ECH1 SDHB STK4 HBG2 MT-CO3 NOPCHAP1 TYROBP VDAC3 LAD1 GPX1 CALHM6 FUCA1 PAPOLA STOML2 PARP1 CYB5A ILF2 ANXA11 HNRNPD CIRBP TAX1BP3 SOCS2 CENPM SSB IFIH1 LCP1 PTP4A3 CHMP5 MAP1LC3B PSTPIP2 PIN1 GINS2 NDUFA5 ISG15 TMSB4X TYMP RPS12 POLR2C OST4 SELENOW TUSC2 SRRM2 TRADD GYPC MAF1 H2AZ1 IFT22 RAB31 HLA-DPB1 S100A11 STAT1 SHFL DUSP6 UBE2C SLC25A5 TIMCC FABP5 RPL31 LSM7 SPI1 POLR2I LGALS3BP CHCHD7 RRM2 N4BP2L1 SEC61B RPL6 SSNA1 BCKDK OAS2 CXCL16 HLA-DQA2 DCXR SF3B5 LGALS3 LEPROTL1 EMC6 RPL13A MYO1G PPP1R15A HMGB2 IL32 DDX5 ABHD12 CTSH ACP5 CD53 RPL26 CLDND1 RABAC1 RPL11 CDT1 TYMS RPL39 C12orf75 SNRPD3 LAPTM5 EIF5B ALDOA CRELD2 ERLEC1 NPM1 COPRS SCAF11 LAMTOR5 MARCKS RPL41 HNRNPAB MRPL27 CNPY2 FBXO25 H2BC12 RPL14 CDC123 WDR83OS NUCLEOLIN PRPF31 SLIRP PTMS FAHD1 HMGN1 MARCKSL1 CLIC1 RPS18 ATP6AP1 G6PD NDUFA9 GRSF1 ISG20 SMS TRABD RHOC MRPL14 LSM10 DTYMK RPLP2 MCM3 HSPD1 CLPP CSTA MT-ND5 UQCR11 RPL4 FKBP2 CD86 TPM4 TRMT112 ARHGDIA PRDX2 MYL6 H1-0 AZU1 CWC27 TMEM165 MAD2L1 GDI2 PPIH PSMC5 SLX9 ACTR10 BLOC1S4 MX2 RPS7 CKS1B MT-CYB MRPL52 TNFAIP8 EEF1B2 CALM2 RPL35 SIAH2 RPN2 RPL36A ELANE GFUS GLIPR2 CYRIB FAH SLBP ADRM1 TOMM40 NDUFA11 FCER1A YIPF5 SRSF2 ALOX5AP EDF1 CTSD HBA2 ZFAND5 CD40 MKI67 RNF130 NUBP2 TRAFD1 RPL12 HNRNPU RBM8A JAML ICAM1 TESC HMGN2 MT-ND3 IFI44 MRPL33 HLA-DMB PDCD6 HLA-DRB5 EHD4 FAM3C DDX21 SMC4 RPLP0 CFL1 NASP FSCN1 SPN DGCR6L TLN1 CKS2 UBE2J2 ARF4 YTHDC1 PPT1 CSTB CIB1 AHCY LSM4 CTSC SET MKKS MGAT1 CCL17 RPS25 PABPN1 NAA10 RSAD2 PLA2G7 C1QA EIF1B ITGB7 CELF2 NDUFS8 GADD45B PPP1R2 TNFSF13B CD63 COX17 IFI27 CDC42SE1 GNB2 CAMK1 GABARAPL2 ID2 IFI44L HLA-DQB1 SNRNP25 CSRP2 VSIR GPR137B RBBP7 LGALS2 QPCT ATP5MC2 MT-CO1 SUPT16H TMEM205 SNRPE TGFBI TMEM179B NDUFV3 ACTG1 ANP32A TVP23A LMNA HLA-B CLEC10A TAP1 YPEL5 PFN1 GPX4 DYNLT1 GLIPR1 CD82 CCR1 DBNL CYSTM1 RPAIN NABP2 CD59 LSM1 IFIT1 PDLIM7 TMEM258 LAMP3 RPS4X RTRAF CMPK2 MRPL43 NAAA APLP2 RRBP1 HNRNPF TBCA SRSF5 COXFA4L3 CNRIP1 NFKBIA GSN RPL27 VAMP8 TUFM RNF213 MRPS25 TRIR SINHCAF SLC25A39 SNRPG RRP7A C1QC CBR1 CCL22 TMEM160 FIBP EIF2AK2 DESI1 HNRNPA2B1 FKBP1A VIM NUB1 PEPD FLNA NDUFA8 RPS29 RPL13 COX5A TMCO1 ARPC1A IRF2BP2 QDPR PSMB10 RPL34 TNIP1 C19orf53 HAGH FAAP20 EIF4EBP1 UBE2I CCNG1 SERPINB9 ARF3 CSF2RB S100B RPS15A S100A4 MDH1 DTD1 MT-ATP6 TMBIM4 COX7B CHPT1 AP1S1 USE1 ARHGDIB RPS10 DPY30 CCL3 TMEM59 PHB1 DAPP1 BLVRB OAZ1 LAMTOR1 RAD51AP1 PSMA1 BTG3 RAMP1 FAM177A1 NRP1 DNMT1 BTG1 DNAJC30 USP18 MSMO1 REL CHCHD3 KLF6 LIMS1 RPL32 ERP29 CAPZB NDN MCM7 IFNGR2 PPIA PDCD5 NOP53 FBXW5 SLC16A3 SPPL2A FTL RPL21 NUDC RPS19 ABRACL CLEC7A H4C3 PEA15 PRR13 MLF1 DCUN1D5 SCO2 PTGES3 SNX8 RPL22L1 EREG PSME3IP1 CERS6 MRPS18C YWHAQ DCTN2 MEAF6 ARPC4 GLUL SSRP1 AP2S1 CTSA PRMT1 TXN HSPE1 ECHS1 HMGB1 MAGEF1 UQCRH FARSA COTL1 CRIP1 TMEM14C UBB GAPDH PLSCR1 SELENOS UBXN1 SNX3 SRSF4 PTPRE NPW BABAM1 GTF3C6 KPNB1 ANAPC5 SLC38A1 EIF4A1 VBP1 RPL35A SCAND1 SCARB2 LIPA MRFAP1 WDR1 RAB5C SNRPA1 FCER1G PRDX1 ORC6 VPS29 JAK1 DYNLL1 SKP1 RASSF4 GET3 COA3 RAB8A MACROH2A1 MSN BCL2A1 LSM6 TAPBP TADA3 BIRC5 RETN GYPB ZNF593 CALR GLRX TMBIM6 EZR IMPDH2 TFDP1 MXD4 UBE2L6 RPS14 TTC1 MVD HNRNPA1 RAB10 ATAD2 SERPING1 NFKB1 PHLDA2 RPL23A RILP PSMA7 ADK MPC1 PPM1K MTX1 ATF5 PKIB BLOC1S1 ABCF1 ADAR ISCU PITHD1 MT-ND4 RPS27L TUBA1B NUDT14 UBE2S SNRPB MGST1 RGS10 PSMA5 DSTN ASAH1 SNRPF PCBP1 SLC25A4 RPL28 MIF NACA PNISR DKC1 MEA1 IFI16 ITPA POLR2J TUBB4B BEX3 MALSU1 PGP CD58 CD80 ARPC2 AK8 CBX1 NMI BSG POP5 LTB ERG28 FBL SMC2 ITGAE MYDGF UBAC1 FDPS GTF2H5 XAF1 RPA3 ACOT4 RPL3 CISD3 CARHSP1 PLAAT3 ITM2B CAMTA1 CARD19 OCIAD2 HLA-DPA1 ARL16 ATP5PF LRPAP1 UQCRQ NDUFS2 IRF4 CCND3 PSMB3 RELB NMRAL1 BRD7 CENPH TAGLN2 IFI27L2 SUMO1 LYZ GMPR ATP5MC1 BIRC3 HLA-E ISOC1 SLC7A11 ORAI1 NAP1L4 TREML1 ANXA1 AURKAIP1 VPS35 GPR160 PSMB5 PSMD3 IDH2 SLAMF7 NT5C3A IL4I1 KRCC1 GRN RPS15 H3-3A CD74 COX4I1 PCBD1 ZCRB1 HAX1 TSR3 TK1 TBC1D4 CDC20 RBX1 SLC40A1 EIF4A2 TMPO TUBA1A LDHA ATP5IF1 UBE2L3 AHSP RPL19 PHACTR2 MX1 RPL26L1 SRM EBI3 CST7 YBX3 YTHDF2 SQSTM1 FNBP1 IFITM2 COPS8 UQCRC1 SFPQ VOPP1 CORO1A WARS1 MPV17L2 PDXK MESD LEPROT COPS9 CEP15 CCT5 DDX1 NDUFS7 CD9 TMEM219 NUSAP1 IFI35 TIFAB PAICS OASL BID RPL7 RHOF CAVIN1 PSMB7 BCAP31 TMEM176A CAST BEX4 RPL37A OSTF1 NCF2 M6PR RPS16 SWI5 RACK1 MLF2 BST2 RNPS1 SUB1 COL6A1 POLR2E RPL10 BBLN MOB1A LDHB ZCCHC17 CNIH4 POLR2K GNG5 NCCRP1 CHLSN AURKB POLR3GL RPS3 ERICH1 FEN1 LGALS1 UBE2E2 MTX2 PNN PPM1G HLA-A RPA2 SEC11C NECTIN2 PRTN3 RB1 GLRX5 RGS19 NDUFAB1 ARPC1B TBCB RPL18A EMC4 COX16 LITAF CDIPT XRCC5 THRAP3 ZFP36L2 MZT2A TNIP2 FPR3 DPYSL2 DEK GNAI2 IDI1 PPDPF ARRB2 OAS3 PIM3 BRI3 EEF1D DUT ARHGAP18 ADI1 TSTD1 ENO1 RAD23A PAK1 HEXB MRPS11 SCAMP2 BASP1 CAMLG TRAF1 LGALS9 TACC1 TRIP10 MAP1LC3A PTMA HSP90B1 DDX18 SP110 TCEA2 ATP6V0D1 RALBP1 CDKN1A JAGN1 SAT1 PRSS57 TOMM7 MRPL15 RNASET2 ITGB1BP1 NCF1 TALDO1 BRMS1 PHF19 SMARCB1 MYCBP2 SRPRA PPID MAGED2 RWDD1 MORF4L1 RPS8 CTSL IFIT3 CHCHD10 SLC25A6 CDKN3 TFEC EVI2B ANKRD28 PSAP PSMB8 CAPZA1 IMP3 RANBP1 ARPC3 CLTB SRSF9 S100A10 ABI3 NQO1 RUNX3 ATP5MC3 UQCRB TCP1 TMEM123 LPAR6 RNH1 CDCA7 DDRGK1 ARL2BP CCL2 NUDT5 HLA-DQA1 KXD1 CCL13 NKG7 MICOS13 SPCS1 ARL4C PEBP1 NUCKS1 LRRFIP1 ARPC5 MRPL34 SAE1 GRINA MRPL57 CD70 RPLP1 COX6C SUCLG1 CTSS CCDC28B NME1 SUDS3 NUCB2 INSIG1 IFITM1

Column: Table_5.XLSX-Group_A_-_MDDC-id
Caption: and activated neutrophils clusters in Figure 3C, respectively (Supplementary Figure S4 and Supplementary Dataset **S5**)  Click here for additional data file
Genes (199): PPP1R18 COMMD2 TRAFD1 FAM177A1 TXN RPS15 RPL27A RPS9 ZFAND5 IDO1 RPL14 TRADD ID2 QPCT CCDC28B LGALS2 GADD45B BIRC3 RPL30 HLA-DPB1 RPLP2 TMEM176A NFKBIA TMEM176B PFDN5 RPS14 RPS19 CD80 ARL6IP5 GRINA RPS16 CMTM6 RPL37A N4BP2L1 GPX4 RASSF4 SIAH2 HSPE1 CD83 PTMA LAMP3 SERPINB9 TOMM34 CXCL11 RPL18A FAU RPL13A HLA-C CD1E RPL7A RAB9A ETV3 BCL2A1 RPL19 HMGB1 RPS20 RPL11 RPL29 RPL41 REL RPS11 PPM1K SAT1 RPL31 GPR137B IRF4 RPL24 FSCN1 RAB10 RPS4X GRSF1 KLF6 RPL23A STK4 UQCRH CCL17 CCL22 TNFSF13B YPEL5 RPS3 HLA-DQB1 B2M SLAMF7 NACA GNG5 RPL5 CSF2RA LSP1 PEA15 MAP3K13 RELB POGLUT1 EEF1B2 RPS5 SERPINB1 CD74 HLA-DRA TBC1D4 RPL32 TNFAIP8 ARRB2 TRAF1 ATOX1 GLUL TAPBP RAMP1 IL7R RAC1 AK8 HLA-DRB1 DAPP1 ISG20 RPL22 RPS3A RPL34 RPLP0 HLA-DRB5 RPL26 HLA-A IL4I1 RPL9 RPL18 TPT1 CST3 RPL13 GSN NFKB1 PSME2 GPR183 ATP6V0E1 CXCL16 RPS18 SYNGR2 BASP1 NUB1 RPL35 NRP2 RPS15A TNIP2 SINHCAF RPL39 RGS1 RHOF CST7 CFLAR RPS8 ATF5 TAP1 RPS12 RPS13 CSRP2 MARCKSL1 NECTIN2 RPSA ADAM19 UBA52 CTSZ SQSTM1 NR4A3 ISCU SAMSN1 CERS6 RPL3 LAD1 GABARAPL2 CDKN1A CD86 LCP1 RPS21 GPR157 AIF1 RPL27 IFNGR2 CD58 RPL8 RFTN1 CXCL10 LAPTM5 RPL37 MYO1G CCR7 RPS23 TNFAIP2 RPLP1 CYTIP PIM3 BTG1 RPS6 SOCS2 TMSB4X RPL6 RPL7 RPL38 RPS25 BTF3 HLA-DPA1 RPS24 HLA-B PNRC1

Column: Table_5.XLSX-Group_A_-_MDDC-gene_short_name
Caption: and activated neutrophils clusters in Figure 3C, respectively (Supplementary Figure S4 and Supplementary Dataset **S5**)  Click here for additional data file
Genes (200): RPL35 RPS20 RPL13A CD80 GADD45B CYTIP NACA ETV3 LAD1 RPS23 MARCKSL1 GRINA SERPINB9 RPL24 IL4I1 GPR137B SAMSN1 RPS11 AK8 NFKB1 PEA15 RPS13 KLF6 SERPINB1 GABARAPL2 RPS14 CFLAR HLA-DPA1 TOMM34 RPL27 B2M ATOX1 RFTN1 COMMD2 RPL37A RPLP0 RPS24 NFKBIA TMSB4X CST3 RAB10 RPL6 PPP1R18 RPS25 SINHCAF BTF3 PSME2 ARL6IP5 RPS15A SIAH2 IDO1 GRSF1 RPS15 RPL29 LSP1 TNFSF13B RPLP1 RPL30 HLA-DRA RPS5 RPSA TNIP2 ISCU IRF4 CD58 NR4A3 BCL2A1 CD74 GPR183 RPL18 CXCL10 TXN RASSF4 NRP2 CCL17 PPM1K TRAF1 AIF1 RPS6 SOCS2 TPT1 TMEM176B HLA-B TNFAIP8 N4BP2L1 MAP3K13 RPL23A REL RPL27A RPL7A RPL34 RPL13 TAPBP TMEM176A SAT1 RPLP2 BTG1 RAB9A RPL39 FAU TNFAIP2 SYNGR2 RPS12 LAMP3 CTSZ HLA-DQB1 RPL11 RPL14 CMTM6 GLUL RELB PFDN5 CD1E EEF1B2 CD86 MARCKS ATP6V0E1 NUB1 RPS9 HLA-C RPL7 LAPTM5 LCP1 RPL22 QPCT RPS4X CCL22 CXCL11 RPL9 UQCRH BASP1 CCDC28B RPS8 TBC1D4 ATF5 LGALS2 NECTIN2 CERS6 STK4 PIM3 TRADD RHOF HLA-A RPS21 RPL32 RAMP1 CCR7 RPL5 MYO1G SLAMF7 RPL26 CSF2RA SQSTM1 RPL19 HLA-DRB5 GPR157 CXCL16 POGLUT1 IL7R IFNGR2 ZFAND5 RPL38 PTMA BIRC3 RPS3A CD83 RPS16 PNRC1 RGS1 CSRP2 CDKN1A HLA-DRB1 RPL18A RPL31 GNG5 FAM177A1 ISG20 RPS19 UBA52 RPS3 ARRB2 YPEL5 GSN FSCN1 CST7 HSPE1 RPL3 ID2 RPL37 RPL41 TRAFD1 HLA-DPB1 GPX4 DAPP1 TAP1 RAC1 HMGB1 ADAM19 RPL8 RPS18

Column: Table_5.XLSX-Group_B_-_CL7-id
Caption: and activated neutrophils clusters in Figure 3C, respectively (Supplementary Figure S4 and Supplementary Dataset **S5**)  Click here for additional data file
Genes (510): JTB CNPY2 NAGK CYBA NFKBIA TMBIM6 RPS16 PSMC5 RPL26 NMI CORO1A TADA3 M6PR ARF3 UQCRB MRPL27 S100A10 TMEM219 RPS29 HLA-DPA1 YWHAH NDUFS6 CD63 RPS20 U2AF1 YWHAB PEPD CST3 SFT2D1 SRRM2 PYCARD RAD23A NECTIN2 JAK1 ZNF593 HMGA1 RPS23 CHMP5 TYMP ARPC1B DDRGK1 HLA-DPB1 HLA-A DNMT1 SAMD9L GADD45GIP1 MRPL15 PSMD3 PSME2 FIBP TAPBP TIFAB RPS8 LAMTOR1 TMEM179B N4BP2L2 NINJ1 PA2G4 HLA-DRB5 PSAP DYNLL1 JPT1 HSPB1 SRM NANS NOPCHAP1 ISOC2 RTF2 HLA-DQA2 ARPC1A HLA-DQB1 DBNL SLTM RPLP1 S100B ISG20 RAB8A CKLF TACC1 TTC1 DESI1 MTCH2 RPS6 HNRNPD LACTB SLC7A11 AURKAIP1 FUCA1 CLIC1 TFPT PSME3IP1 RPS13 SLC16A3 PPP1CA LGALS1 STUB1 RPL10 PHACTR2 TOMM7 SERPING1 PSMB9 VCP IFITM3 XAF1 H1-10 HERC5 HNRNPU IFI35 ATP5MC3 ARID5A RPL30 LEPROT GPX1 RPL39 MSRB1 CALR TUBB CELF2 MNDA CHLSN LSM10 CISD2 RPS4X PLEKHO1 LYZ LPAR6 ADAR P4HB B2M RPL4 RPL5 PLD3 MX1 DDX21 RPL21 HNRNPA2B1 CYP1B1 STOML2 RNASET2 TMBIM4 TMEM138 RPA3 COA3 ETFB BTF3 SUB1 LGALS3BP TMEM147 RRBP1 BAZ1A VSIR ZDHHC12 PSMB5 PSMB7 RPL27 POP5 RPS24 LEPROTL1 OAS3 GRB2 RPS3A PCBP1 VPS29 MYDGF CD68 NACA PSMD7 C1QBP RPL38 DYNLT1 SDHB KPNB1 MTX1 FBXO6 LRRFIP1 IRF7 CLDND1 NDUFS7 HCLS1 RPL27A ASAH1 ATP5MC1 PSMB10 COMT NDUFS8 SPN RPS11 CAMK1 LGALS9 RPL32 RANBP1 MYCBP2 IL1RN POMP IL4I1 IFI44L MRPL57 SRSF4 NUDT5 H1-0 TIMM13 CTSZ HSP90B1 SCAF11 ARPC5 MRPL40 SRSF9 TPM4 OAS1 CARD19 HLA-DQA1 CSF2RB EPSTI1 PHB1 MRPS18C MYL12A ATP5F1E OAS2 SPI1 RPL31 POLDIP2 ABI3 BCKDK IFIH1 FBXW5 MTDH RPN2 SCAND1 VPS35 OASL PSMC2 ANKRD28 PGD COL6A2 RPL24 GPR183 ATP6V1F CTSB RPL37A CCND3 CNDP2 DRAP1 RPL23A TLN1 RRP7A RPL41 CLTA LGALS3 NUDT14 SIVA1 RABAC1 LST1 GNAI2 SNX17 SHKBP1 CTSA POLD4 GLRX RPL14 AP3D1 RFXANK PSTPIP2 ALDOA BSG RPL13A SDF2L1 ACTR2 PSMA5 OCIAD1 POLR2J ANPEP TRAPPC3 ATP6V0B MLF2 CCT5 LSM6 MESD TBCA NDUFB7 IFI27 PPM1K VDAC3 MSN SLX9 FLNA BCAP31 RPL7 IFI44 IRF2BP2 RPL34 BST2 RPS27 IFNGR2 PRPF40A PSMA7 ADRM1 SCAMP2 RPS27A PLA2G7 LMNA PRRC2C BABAM1 RSAD2 RPL15 ITPA LSM7 MLEC UQCC2 BLVRB RNF130 TIMP1 WDR1 BRI3 EIF1 LITAF CD47 THRAP3 AUP1 RPL6 TNFSF10 HM13 ANAPC5 RNF213 PDCD6 CDC123 EHD4 PIM3 IFI27L2 PSMA1 VAMP8 TCIRG1 RPL12 RNASEH2C CCL2 IFITM1 PARP9 CD74 RPL8 LAP3 CSTA LAMP1 RPS7 TNFSF13B TALDO1 RPL23 UBA52 NDUFV2 SSBP1 RUNX3 MRPS25 NDUFA9 RHOG NDUFS2 MRPL52 MRPL21 GBP1 MACROH2A1 OST4 SNF8 IGSF6 P2RY6 IFI6 H4C3 TMEM176B CALHM6 PTPN6 ISCA1 TMEM165 IFI30 RAB5IF RPL37 IL7R EIF2AK2 CDC42SE1 GRN RPS25 TMEM59 COA4 CTSD SUPT16H RAB31 IL1B NCF4 RPL35 CD52 CCL13 HLA-DRA MRPL12 COX7C LRPAP1 KTN1 SSB RPS21 RPL18 PSMA4 MRPL20 IFIT1 FUOM FCER1A FAH PSMB8 RPL9 NAPA RPLP2 LPXN FCGRT LMAN2 FKBP2 C6orf62 TPT1 EIF4EBP1 CD53 AP2M1 CYBC1 CYRIB CHCHD10 SLIRP RPL22 USP18 PDLIM4 IMP3 NT5C3A RBCK1 GRINA FARSA RPS15A UQCRC1 TMCO1 UQCRFS1 SHFL DEK ADAM19 TCEAL8 NDUFV3 MMP9 LYN PRMT2 CSF2RA CLPP GLUL HLA-E NME1 SRSF5 MRPL14 ACP5 RPS28 MGST1 HLA-B PLSCR1 OAZ2 PRELID1 TMEM160 TAP1 LY6E G6PD PLAUR GMPR RPL35A KIF5B TSR3 ABCF1 USP16 JAGN1 STAT1 MX2 RPL36 FERMT3 TRABD ATP6AP1 PPP4C UNC93B1 IFI16 DDX5 FGL2 UBE2L6 IDH2 ABHD12 LIMS1 PSMD11 SAMSN1 CMPK2 PTPRC CYC1 SQOR TUBA1B ATP6V1B2 NDUFB8 SRI RPL11 PTPRE CASP1 CXCL8 RBX1 RPL19 PABPN1 IFIT3 PSMC3 RPS15 CBR1 HLA-C ISG15 FAU S100A9 SP110 EFHD2 PNISR RER1 RPS14 EIF3E WARS1
